Paper: PMC10103394
Source: Rummagene, which extracts columns of genes from supplementary tables. Genes are given as human symbols even where the study used another organism, and not in the table's order.

Column: 13073_2023_1175_MOESM5_ESM.xlsx-hypermethylation-Unnamed_1
Caption: PM and 103 EM gliomas from TCGA and 276 normal brain tissues from GSE43414 [**5**]  Additional file 5: Table S4. Hypermethylation in myelination program but hypomethylation in regulators of OPC specification in PM gliomas
Genes (11): MOG MBP NKX6-2 CLDN11 MAL OPALIN GALC SOX10 ZNF536 MOBP MAG

Column: 13073_2023_1175_MOESM5_ESM.xlsx-hypomethylation-OPC-Unnamed_1
Genes (6): PTPRZ1 MYT1 PDGFRA SOX8 OLIG2 SMOC1
